Paper: PMC12556950
Source: Rummagene, which extracts columns of genes from supplementary tables. Genes are given as human symbols even where the study used another organism, and not in the table's order.

Column: NIHMS2116708-supplement-1.pdf-1-Unnamed_2
Genes (5): PTPRC, FOXJ1, MUC5B, IGFBP3, CDHR3

Column: NIHMS2116708-supplement-1.pdf-16-Unnamed_3
Genes (5): IGFBP3, KRT4, SPIB, ANXA4, PSMD5

Column: NIHMS2116708-supplement-1.pdf-16-Unnamed_4
Genes (6): SOX9, PEX5L, NEB, SPIB, LAMB3, DLK2

Column: NIHMS2116708-supplement-1.pdf-21-Marker_gene
Genes (29): TOP2A, SELL, VCAN, LAMP3, CCR7, BCL6, CD19, IL2RA, FCN1, CD69, CCR6, BCL11B, CTLA4, TBX21, CD3D, CR1, CD3E, FAS, TUBB, NCAM1, MS4A1, IL10, CD247, IL17A, STMN1, FCER2, MKI67, PAX5, CD27

Column: NIHMS2116708-supplement-1.pdf-23-Unnamed_2
Genes (7): RELA, SPIB, TNFAIP2, SCGB1A1, TNFRSF11A, MUC4, MUC5AC

Column: NIHMS2116708-supplement-1.pdf-23-Marker_gene
Genes (8): RELB, SOX8, FOXJ1, CSF3, SNTN, IL19, NFIA, MUC5B
